Paper: PMC11833226
Gene lists read by software from the paper's tables and supplementary files (Rummagene). Names were converted to human gene symbols, whatever the organism studied; row order is not kept.

Column: fcell-13-1523958.nxml-TABLE_2-E3_Ligase
Genes (17): FBXW7, CAND1, MDM2, COP1, TRIM25, CUL4B, HUWE1, SOCS2, WWP2, RNF2, HACE1, TRIM11, UHRF1, RNF6, BMI1, SKP2, TRAF6

Column: fcell-13-1523958.nxml-TABLE_4-Enzyme
Genes (12): SIRT3, SIRT1, HDAC3, HDAC4, HDAC5, SIRT2, HDAC2, HDAC1, KAT5, HDAC7, HDAC6, KAT2A
